Paper: PMC5836539 (part 10 of 13)
Source: Rummagene, which extracts columns of genes from supplementary tables. Genes are given as human symbols even where the study used another organism, and not in the table's order.

Column: MSB-14-e7858-s005.xlsx-28_BRAFi_Hsp90ivsBRAFi-Gene_names_1
Caption: ~7,000 proteins and ~15,500 phosphosites with a localization probability > 0.75 (Dataset EV2 and **EV3**)  Dataset EV3  Click here for additional data file
Genes (705): AAK1, ABCC4, ABCC5, ABLIM3, ACIN1, ACTL6A, ADD1, ADD3, ADGRG1, ADNP, AEBP2, AFDN, AGFG1, AHCTF1, AHNAK, AKAP11, AKAP12, AKAP13, AKAP8, AKT1, AKT1S1, ALDOA, ALKBH5, ALS2, AMPD2, ANK2, ANKRD12, ANKRD13D, ANKRD17, ANKS1A, ANTXR1, AP3B1, ARFGAP1, ARFGAP3, ARFGEF1, ARFGEF2, ARHGAP21, ARHGAP39, ARHGAP5, ARHGEF11, ARHGEF2, ARHGEF40, ARHGEF5, ARHGEF7, ARID4B, ARK2N, ARRB1, ASAP1, ASAP2, ASF1A, ATP11C, ATP2A2, ATP7A, ATRX, ATXN2L, BABAM1, BACC1, BAIAP2L2, BAP1, BAZ2A, BCKDHA, BCL2L13, BCL7C, BCL9, BCL9L, BCR, BDP1, BLOC1S3, BMS1, BRD8, BRD9, C17orf75, C1orf198, C1orf35, C2CD2, C2CD5, C9orf78, CA8, CABLES1, CALU, CAMK2D, CANX, CAPRIN2, CARHSP1, CARMIL1, CAV1, CCAR2, CCDC6, CCDC86, CCDC88A, CD2AP, CDC42BPA, CDC42BPB, CDC42EP4, CDK11B, CDK12, CDK13, CDK16, CDKN1B, CDV3, CENPU, CEP131, CEP170, CEP170B, CEP250, CEP43, CHAMP1, CHD3, CHD6, CHLSN, CHTF18, CIC, CLASP1, CLASP2, CLINT1, CLIP1, CLMN, CLN3, CLTA, CNNM3, CNNM4, CNOT12, COBLL1, COPA, COPS3, CREBBP, CTNND1, CTTN, CTTNBP2, CUL4A, CWC22, DAB2, DBN1, DCLK1, DCP1A, DCT, DDX1, DDX21, DDX24, DDX42, DDX51, DDX55, DDX59, DEK, DFFA, DGCR8, DHCR7, DHX16, DHX57, DIDO1, DKC1, DLC1, DMXL1, DNM1L, DOCK10, DOCK7, DPM1, DPYSL3, DSG2, DST, DSTYK, DTX3L, DVL3, DYNC1I2, EEF1D, EEF2K, EEIG2, EFR3B, EIF2S2, EIF4B, EIF4EBP1, EIF4ENIF1, EIF4G1, EIF4G2, EIF5B, EIF6, ELF1, EMD, EML4, EPB41L3, EPB41L5, EPRS1, EPS15, EPS8, ERCC5, ESF1, EVI5, FAM117B, FAM53B, FAM53C, FANCD2, FBXW8, FCHO2, FGD6, FIP1L1, FKBP15, FLCN, FLNA, FMN1, FMNL2, FNBP1L, FNDC3B, FOXD3, FOXK1, FRMD4A, FRMD4B, FUBP1, FUNDC2, FYTTD1, GAB1, GAPVD1, GAREM1, GATA4, GATAD2B, GCFC2, GFM1, GNL1, GPATCH2L, GRAMD4, GRB10, GSK3A, GTF2F1, GTF3C1, GTF3C3, GTF3C4, GTPBP1, GZF1, H1-10, H1-2, HBP1, HDAC1, HDAC2, HDAC4, HDAC5, HEATR6, HIRIP3, HLA-A, HMGA2, HNRNPA1, HNRNPH1, HNRNPM, HNRNPU, HP1BP3, HSF1, HSP90AA1, HSP90AB1, HSPA1B, HSPA4, HSPB1, HTATSF1, HTT, IBTK, IFT43, IGF2BP2, IGF2R, IL16, IL1RAP, IQCB1, IQGAP1, IRF2BP1, IRF2BP2, IRF2BPL, IRS2, ITFG2, ITPR3, ITPRID2, ITSN1, ITSN2, IWS1, JOSD1, JPH1, KANK1, KANK2, KCNAB2, KDM5A, KDM6A, KHSRP, KIAA0930, KIF1B, KIFAP3, KIRREL1, KLC1, KMT2A, KPNA3, KTN1, LARP1, LARP7, LEO1, LIG1, LIMA1, LIMD1, LMNA, LMO7, LPIN3, LRRFIP1, LRWD1, LSM14A, LUC7L3, LYN, LYSMD2, LYST, LZTS1, M6PR, MAP1A, MAP1B, MAP3K11, MAP3K2, MAP4, MAP4K5, MAP7D1, MAPK1IP1L, MARCKS, MARCKSL1, MAST4, MATR3, MAVS, MBD3, MBP, MCAM, MCM2, MDC1, MECP2, MED1, MEF2A, MEPCE, METTL22, MFF, MIA2, MIA3, MIB2, MICAL1, MICAL3, MICALL1, MIEF1, MIER1, MINK1, MIOS, MLANA, MLPH, MME, MORC2, MORC3, MPHOSPH10, MPHOSPH8, MPLKIP, MPRIP, MPZL1, MREG, MRGBP, MSH6, MSN, MTCH1, MTMR12, MTMR3, MTSS2, MYBBP1A, MYCBP2, MYH14, MYLK, MYO18A, MYO9B, NAA15, NAB2, NAP1L4, NAV3, NBN, NCBP1, NCOA3, NCOR1, NDC1, NDE1, NEDD1, NEDD4L, NFIC, NFIX, NFRKB, NHSL1, NHSL3, NIBAN1, NIBAN2, NIFK, NKTR, NOL8, NOP56, NOP58, NOTCH2, NPM1, NR3C1, NRBF2, NSFL1C, NSRP1, NUFIP2, NUP214, NUP50, NUP93, NUP98, OCA2, OGFR, OSBP, OSBPL11, OSBPL3, OSBPL9, OSTM1, OTUD3, OTUD7B, PABIR1, PABIR2, PACS2, PAK1, PALM2AKAP2, PARD3, PATL1, PBRM1, PCBP2, PCF11, PCM1, PCYT1A, PDE4D, PDLIM4, PDS5A, PDS5B, PEAK1, PEBP1, PELP1, PGRMC1, PHF3, PHIP, PHKA2, PHLDB1, PHRF1, PI4K2A, PIK3R4, PITPNM2, PJA1, PJA2, PLEC, PLEKHA4, PLEKHA7, PLEKHM3, PLXNC1, PNKP, PNN, POC5, POLR2A, PPA2, PPFIA1, PPFIBP1, PPFIBP2, PPP4R2, PRDM2, PRICKLE2, PRIMPOL, PRKAB1, PRKAR1A, PRKAR1B, PRKAR2A, PRKD3, PRKDC, PRP4K, PRPF38A, PRR12, PRRC2A, PRRC2B, PRRC2C, PRXL2C, PSMD2, PTMA, PTPN1, PTPN12, PTPRG, PWP1, PWWP2A, PXN, RAB11FIP5, RABEP1, RABGAP1, RABL6, RAD18, RAD23B, RAD9A, RALBP1, RALGAPA1, RALGAPA2, RAMAC, RANBP2, RB1CC1, RBM15B, RBM25, RBM6, RBMX, RBMXL2, RELCH, REPS1, RER1, RGL3, RGPD1, RIOK2, RPAP3, RPLP0, RPRD2, RPS6KC1, RPTOR, RRAS2, RRBP1, RRP1B, RSF1, RSRC2, RTN4, RUFY3, RYBP, SACK1H, SAFB, SASH1, SCAF11, SCAP, SCARF2, SCD, SCML2, SCRIB, SDAD1, SDE2, SEC22B, SEC23IP, SEC31A, SENP3, SEPTIN6, SEPTIN9, SERBP1, SERINC1, SETX, SF3B1, SF3B2, SGTA, SH2B1, SH2D4A, SH3KBP1, SH3PXD2A, SHROOM1, SHTN1, SIN3A, SIPA1L1, SIPA1L2, SIRT1, SLC12A2, SLC12A4, SLC16A1, SLC1A1, SLC20A2, SLC23A2, SLC35B2, SLC39A3, SLC4A7, SLC6A15, SLC7A6OS, SLC9A1, SLTM, SMARCA4, SMARCC2, SMARCD2, SMC4, SMIM1, SNRNP70, SNTB1, SNTB2, SNX2, SNX27, SNX29, SON, SORBS1, SOX10, SOX13, SOX5, SOX6, SP100, SP110, SPAG9, SPATS2L, SPG21, SPINDOC, SPR, SPTBN1, SQSTM1, SRFBP1, SRRM1, SRRM2, SSBP3, SSH2, ST13, STARD3NL, STAT1, STIM1, STIP1, STK10, STK11IP, STMN1, STRIP1, STT3B, STX7, SUZ12, SVIL, SYNE2, SYNM, SYNRG, SYTL2, SZRD1, TAF7, TAGLN2, TAOK1, TAOK3, TBC1D10B, TBC1D15, TBC1D2, TBC1D2B, TBC1D4, TBC1D5, TBX2, TCEA1, TCF20, TCOF1, TERF2IP, TFDP1, TFDP2, THOC1, THRAP3, TIAM1, TJAP1, TJP1, TJP2, TK1, TMEM179B, TMEM51, TMF1, TNIK, TOE1, TOM1, TOP2A, TOP2B, TP53BP1, TP53BP2, TPD52L2, TPR, TRA2A, TRA2B, TRAK1, TRAPPC12, TRIM2, TRIM28, TRIM3, TRIOBP, TRIP10, TRPT1, TSC1, TSC22D4, TTC7B, TTF1, TTLL12, TTYH2, TXNRD3, UBA1, UBAP2L, UBE2J1, UBL4A, UBN1, UBR4, UBXN7, ULK3, UPF2, USP24, USP6NL, UTP18, VAMP7, VAMP8, VCL, VPS13D, VPS50, WAPL, WARS1, WBP11, WDR20, WDR26, WDR33, WRAP53, XPC, XPO4, XRN2, YAP1, YBX1, ZBTB17, ZBTB21, ZBTB7A, ZC3H14, ZC3HAV1, ZDHHC18, ZEB2, ZFC3H1, ZFR, ZKSCAN1, ZMYM3, ZNF148, ZNF358, ZNF608, ZNF609, ZNF768, ZRANB2, ZYX

Column: MSB-14-e7858-s003.xlsx-Intact_cells_SK-Mel24_DrugvsCTL-In-cell_SK-Mel24_Drug_vs_DMSO
Caption: EV1A–C. The TPP experiments and analyses are summarized in Table 1 and Fig EV1D (**Dataset EV1**)  Dataset EV1  Click here for additional data file
Genes (42): ACADSB, BPNT2, C11orf98, CAT, CBS, CDC37, COA7, COQ8A, CPT2, CYP51A1, DARS2, DHTKD1, FCRLA, FECH, GLUD1, GLUD2, H3-3A, HNRNPU, HNRNPUL1, HNRNPUL2, HSP90AB1, LLPH, MAGED1, MASTL, NOL12, PFAS, PYCR1, QDPR, SFPQ, SLC26A2, SLC35B2, SMARCA2, SRF, ST3GAL4, STXBP3, SURF6, TK2, UNC119B, WDFY1, YIPF3, ZFP36L2, ZFR

Column: MSB-14-e7858-s003.xlsx-Intact_cells_SK-Mel28_DrugvsCTL-In-cell_SK-Mel28_Drug_vs_DMSO
Caption: EV1A–C. The TPP experiments and analyses are summarized in Table 1 and Fig EV1D (**Dataset EV1**)  Dataset EV1  Click here for additional data file
Genes (38): ABCE1, ACADS, ADK, ARPC3, B3GLCT, CDC37, CDC37L1, CEP131, DARS2, DUT, ESF1, FKBP2, FRMPD3, GFPT1, GFUS, GLUD2, GMDS, GNE, HSP90AA1, HSP90AB1, HSP90B1, IDH1, LGMN, MEF2D, PLA1A, PNKP, RLBP1, RPS16, RPS2, RPS29, RPSA, SDR39U1, SIL1, SNX30, SP110, UGDH, UNC119B, UQCRC2

Column: MSB-14-e7858-s003.xlsx-Intact_cells_SK-Mel28vs24_CTL-In-cell_SK-Mel28_SK-Mel24_DMSO
Caption: EV1A–C. The TPP experiments and analyses are summarized in Table 1 and Fig EV1D (**Dataset EV1**)  Dataset EV1  Click here for additional data file
Genes (66): ACADS, ARHGEF5, CD55, CDK6, CHCHD7, CLCC1, CRKL, CRYBG3, CTBP2, DHTKD1, DLAT, E2F3, ECH1, EEF1A2, FRA10AC1, GFPT1, GLUD1, GLUD2, GMDS, GSTP1, GSTZ1, GTF2A2, HSP90B1, KANK2, KIF3C, LONP1, MANBA, MDN1, MICU1, MIDEAS, MRPL9, MRPS27, MTHFD2, NOP58, NQO2, OAT, PCMT1, PDE1C, PDHX, PFAS, PPP1R9B, PRUNE2, RBBP4, RNGTT, RPS27, RRAGA, RTF2, S100A10, SAT2, SCPEP1, SERPINB8, SNRPA1, SNRPB2, SNW1, SNX1, SNX5, SYNE2, TFAM, TIMELESS, TMA16, TPP2, TTC38, UQCRC1, UQCRC2, XPNPEP3, ZNF318

Column: MSB-14-e7858-s003.xlsx-Intact_cells_SK-Mel28vs24_Drug-In-cell_SK-Mel28_SK-Mel24_Drug
Caption: EV1A–C. The TPP experiments and analyses are summarized in Table 1 and Fig EV1D (**Dataset EV1**)  Dataset EV1  Click here for additional data file
Genes (64): ALDOA, AP4B1, BPNT2, CD55, CDC45, CDK7, CEP131, CHRAC1, DBT, DDX49, DHTKD1, DNAJC11, DPP8, EEF1A2, ESF1, FTSJ3, GSTM2, GSTP1, GTF3C1, KANK2, LMAN1, LONP1, MAD2L1BP, MANBA, MATR3, MKRN2, MPHOSPH6, MRM1, NME4, NT5C, NUBPL, OAT, PDHX, PGLS, PLD3, POP4, PPP1R9B, QTRT2, RBBP9, RBM12B, RBM14, RPL37A, RPL7L1, RTF2, RUVBL1, RUVBL2, SEPTIN11, SERPINA3, SERPINB8, SET, SLC35B2, SMARCA5, SNRPB2, SNTB2, SNX1, SNX5, SPECC1, SPTBN2, SYNE1, TAF5, THOC7, TIMELESS, TMA16, ZC3H7B

Column: MSB-14-e7858-s003.xlsx-Lysate_SK-Mel24_Drug_vs_CTL-Lysate_SK-Mel24_Drug_vs_DMSO
Caption: EV1A–C. The TPP experiments and analyses are summarized in Table 1 and Fig EV1D (**Dataset EV1**)  Dataset EV1  Click here for additional data file
Genes (48): AAMP, ACOX3, ADK, ALDH1A3, ATPAF2, CELF2, CERT1, CPOX, CPSF7, CPT2, ENO1, GLUD1, GLUD2, HSP90AA1, HSP90AB1, HSP90B1, ITIH4, ITIH6, LARS2, LRRC14, MRI1, MSI2, NAMPT, NPC2, OSBPL1A, OTC, PDE6D, PDK1, PDK3, PFN3, PHOSPHO2, PI4KB, PLCH1, PLEKHF1, PMPCA, PRXL2B, RBMS1, RBMS2, RPL36, RPL36AL, SIAE, STARD5, TBC1D5, TRAP1, TTC39B, TTF2, UNC119, UNC119B

Column: MSB-14-e7858-s003.xlsx-Lysate_SK-Mel28_Drug_vs_CTL-Lysate_SK-Mel28_Drug_vs_DMSO
Caption: EV1A–C. The TPP experiments and analyses are summarized in Table 1 and Fig EV1D (**Dataset EV1**)  Dataset EV1  Click here for additional data file
Genes (47): ABL2, ADK, ANP32E, ARHGEF17, CEP350, CHURC1, CPOX, CPT2, CYTH1, DCAF15, DHRS1, DNAH2, EIF3B, EIF4G1, ERCC3, GEMIN6, GLUD1, GLUD2, GNB2, GSR, HSP90AA1, HSP90AB1, HSP90B1, MSI2, NOL12, PDE6D, PDK1, PDK3, PDRG1, PDXK, PFN3, PGM1, PI4KB, PLCH1, PMPCA, PON3, PPP5C, RBMS2, RLBP1, RNF149, RRAGC, SPR, STARD5, STIP1, THEM4, TK2, UNC119B

Column: MSB-14-e7858-s003.xlsx-Lysate_SK-Mel28vs24_CTL-Lysate_SK-Mel28_SK-Mel24_DMSO
Caption: EV1A–C. The TPP experiments and analyses are summarized in Table 1 and Fig EV1D (**Dataset EV1**)  Dataset EV1  Click here for additional data file
Genes (61): ACOT13, ACP1, ACP2, APRT, ARFGAP2, C5orf22, CA13, CD2BP2, CDK2, CDK4, CDK6, CFL2, CNDP2, CRK, CRKL, DDHD2, DHTKD1, DIP2B, DYNC1H1, FASTKD5, GLDC, GLUD2, HACL1, HARS1, HSCB, HSPD1, IFT74, ITSN2, LRMDA, MINPP1, MSANTD4, MVP, NAPA, NECAP1, OSGEP, PAK2, PARD3, PARP4, PCMT1, PDE5A, PEPD, PGM5, PKM, PPP3CB, RACGAP1, RAD21, RCAN1, RPL23, RPL3, RPL31, RPL34, RPL7A, RRP9, SDCBP, SDHB, SHMT2, SRC, SUGT1, TEPSIN, TRA2B, UACA

Column: MSB-14-e7858-s003.xlsx-Lysate_SK-Mel28vs24_Drug-Lysate_SK-Mel28_SK-Mel24_Drug
Caption: EV1A–C. The TPP experiments and analyses are summarized in Table 1 and Fig EV1D (**Dataset EV1**)  Dataset EV1  Click here for additional data file
Genes (71): ALDOA, APEH, APRT, ATPAF2, C11orf98, C1QBP, CD2BP2, CDK4, CDK6, CHURC1, CLIP4, CNDP2, CPOX, CRKL, CTSL, CYB5R2, DHTKD1, DNAAF10, DPYSL2, DYNC1H1, DYNC1LI1, ELF1, FABP7, FASTKD5, GEMIN6, GGH, GLUD2, GSTZ1, GTPBP3, HERC2, HSPD1, JMJD7, KIF7, LDHB, MCOLN2, MMAB, MRTO4, MVP, MYOM1, NAXE, NDUFB3, NFRKB, PARP4, PCMT1, PDE5A, PEBP1, PGM1, PGM2L1, PMM2, POP4, RACGAP1, RASSF3, RNF141, RPL10A, RPL13, RPL15, RPL22, RPL26, RPL3, RPL31, RPL34, RPL38, RPL6, RPL7A, SARS2, SEPTIN6, SF3B2, SHMT2, TTC39C, TUBGCP6, TXNDC5

Column: MSB-14-e7858-s003.xlsx-Pho_Intact_cells_28_DrugvsCTL-Unnamed_4
Caption: EV1A–C. The TPP experiments and analyses are summarized in Table 1 and Fig EV1D (**Dataset EV1**)  Dataset EV1  Click here for additional data file
Genes (2161): AAGAB, AAK1, ABCC5, ABCF1, ABI1, ABI2, ABL1, ABL2, ABLIM3, ABR, ABRAXAS1, ABRAXAS2, ACACA, ACAP2, ACBD3, ACIN1, ACLY, ACOT7, ACSS2, ACTL6A, ACTR10, ADAR, ADD1, ADD3, ADH5, ADNP, ADRM1, AEBP2, AFAP1L1, AFDN, AFF1, AFF4, AFTPH, AGAP1, AGAP3, AGFG1, AHCTF1, AHNAK, AHNAK2, AIFM1, AK2, AKAP10, AKAP11, AKAP12, AKAP13, AKAP9, AKIRIN2, AKR7A2, AKT1, AKT1S1, AKT2, AKT3, AKTIP, ALAD, ALDOA, ALKBH5, ALS2, AMOT, AMPD2, AMPH, ANAPC1, ANAPC2, ANAPC4, ANK2, ANKHD1, ANKIB1, ANKRD17, ANKRD28, ANKRD54, ANKS1A, ANKZF1, ANLN, ANP32B, ANXA1, ANXA2, AP3B1, AP3B2, AP3D1, APBA1, APC, APEH, API5, APIP, APPL1, ARAF, ARAP1, ARFGAP1, ARFGAP2, ARFGAP3, ARFGEF1, ARFGEF2, ARFIP1, ARGLU1, ARHGAP1, ARHGAP12, ARHGAP15, ARHGAP17, ARHGAP21, ARHGAP24, ARHGAP29, ARHGAP31, ARHGAP32, ARHGAP35, ARHGAP5, ARHGEF10, ARHGEF11, ARHGEF12, ARHGEF17, ARHGEF18, ARHGEF2, ARHGEF35, ARHGEF40, ARHGEF5, ARHGEF7, ARID1A, ARID4A, ARID4B, ARK2N, ARL6IP4, ARMC1, ARMC9, ARMCX3, ARNT, ARPC1B, ARPC5L, ARPP19, ARRB1, ASAP1, ASAP2, ASF1A, ASF1B, ASH2L, ASMTL, ASPM, ASPSCR1, ATF2, ATF7, ATF7IP, ATG16L1, ATG2B, ATG4B, ATG9A, ATL1, ATM, ATN1, ATOX1, ATP2B1, ATP6V0A2, ATR, ATRIP, ATRX, ATXN1, ATXN1L, ATXN2, ATXN2L, ATXN7L3, AVEN, AVL9, AXIN1, BABAM1, BACC1, BACH1, BAD, BAG3, BAG6, BAIAP2, BAIAP2L1, BAIAP2L2, BAP1, BAZ1A, BAZ1B, BAZ2A, BCAR3, BCAS3, BCCIP, BCKDHA, BCKDK, BCL10, BCL2L13, BCL7C, BCL9, BCL9L, BCLAF1, BCR, BECN1, BICC1, BICD2, BIN1, BIRC6, BIRC7, BLOC1S3, BLTP3A, BLTP3B, BMP2K, BMS1, BNIP2, BOD1L1, BOP1, BORCS6, BORCS8, BRAF, BRAP, BRCA1, BRD2, BRD3, BRD4, BRD7, BRD8, BRD9, BRME1, BRSK2, BSG, BUB1, BUD13, BYSL, BZW2, C11orf96, C12orf43, C17orf75, C1QBP, C1orf174, C1orf198, C1orf21, C1orf35, C1orf52, C2CD5, C7orf25, C9orf78, CAAP1, CABLES1, CACTIN, CAD, CADPS, CALD1, CALM1, CALU, CAMK2D, CAMK4, CAMKK2, CAMSAP1, CAMSAP2, CAND1, CANX, CAP1, CAP2, CAPG, CAPS, CAPZA1, CARHSP1, CARMIL1, CARS1, CASC3, CASP2, CAST, CAV2, CAVIN1, CBARP, CBFA2T2, CBFB, CBL, CBX1, CBX3, CBX8, CBY1, CC2D1B, CC2D2B, CCAR1, CCAR2, CCDC137, CCDC43, CCDC50, CCDC6, CCDC82, CCDC86, CCDC88A, CCDC9, CCDC92, CCDC97, CCDC9B, CCM2, CCNH, CCNK, CCNL1, CCNT2, CCNYL1, CCP110, CCT2, CCT8, CD276, CD2BP2, CD44, CDC16, CDC23, CDC25B, CDC26, CDC42BPA, CDC42BPB, CDC42EP3, CDC42EP4, CDK11B, CDK12, CDK13, CDK14, CDK16, CDK17, CDK18, CDK5RAP2, CDK7, CDS2, CDV3, CDYL, CEBPZ, CENPA, CENPB, CENPC, CEP131, CEP152, CEP170, CEP170B, CEP350, CEP43, CEP55, CEP76, CERT1, CETN2, CFAP97, CFL1, CHAF1A, CHAF1B, CHAMP1, CHD1, CHD2, CHD4, CHD8, CHEK2, CHLSN, CHML, CHMP2B, CHMP3, CHRAC1, CHTF18, CIC, CIRSR, CIT, CITED1, CLASP1, CLASP2, CLASRP, CLCN6, CLCN7, CLEC16A, CLIC4, CLINT1, CLIP1, CLIP2, CLMN, CLN6, CLNS1A, CLSPN, CLTA, CLTC, CMTR1, CNOT12, CNOT2, CNOT4, CNP, COBLL1, COG1, COG3, COG7, COL11A1, COL19A1, COPA, COPB2, COPE, COPG1, COPRS, COPS3, CPD, CPNE1, CPSF2, CRACD, CREB1, CRELD2, CRK, CRKL, CROCC, CRTC1, CRTC2, CRTC3, CRY1, CRYBG3, CRYZL1, CSNK2B, CSRP1, CSTF2, CSTF3, CTDP1, CTIF, CTNNA1, CTNNBL1, CTNND1, CTPS1, CTPS2, CTR9, CTTN, CTTNBP2, CTTNBP2NL, CUL4A, CWC22, CWC27, CXorf38, CYCS, DAB2, DAB2IP, DAP, DAPK3, DARS1, DAXX, DBN1, DBNL, DBR1, DCAF1, DCAF6, DCAF8, DCK, DCLRE1C, DCP1A, DCP1B, DCPS, DCTN2, DDB2, DDI2, DDX1, DDX17, DDX20, DDX21, DDX23, DDX24, DDX39B, DDX41, DDX42, DDX46, DDX51, DDX54, DDX55, DDX59, DEF6, DENND1A, DENND2B, DENND4A, DENND4C, DENND5A, DENR, DFFA, DGCR8, DHRS11, DHX16, DHX29, DHX34, DHX57, DIAPH1, DIDO1, DIP2B, DIS3L2, DKC1, DLC1, DLG1, DLGAP4, DMAP1, DMTN, DMWD, DMXL1, DMXL2, DNAJA4, DNAJB6, DNAJC1, DNAJC17, DNAJC2, DNAJC21, DNAJC5, DNM1L, DNMT1, DNMT3A, DNPH1, DNTTIP2, DOCK10, DOCK5, DOCK7, DOCK9, DOP1B, DPF2, DPH7, DPYSL2, DPYSL3, DR1, DRAP1, DSG2, DSN1, DST, DTD1, DTX3L, DUSP22, DVL3, DYNC1H1, DYNC1I2, DYNC1LI1, DYNC1LI2, DZIP3, EAF1, EAPP, EBAG9, EDC3, EDC4, EEA1, EEF1B2, EEF1D, EEF2, EEF2K, EEIG2, EFHD2, EHBP1, EHBP1L1, EHD2, EIF1AD, EIF2A, EIF2AK1, EIF2AK4, EIF2B2, EIF2B5, EIF2S2, EIF3A, EIF3B, EIF3F, EIF3G, EIF3H, EIF3J, EIF4A3, EIF4B, EIF4E, EIF4E2, EIF4EBP1, EIF4ENIF1, EIF4G1, EIF4G2, EIF4G3, EIF5, EIF5B, EIF6, EIPR1, ELAC2, ELAVL1, ELMO1, ELOA, ELP1, EML2, EML3, EML4, ENAH, ENO1, ENO2, ENSA, ENTR1, EP300, EPB41, EPB41L1, EPB41L2, EPB41L3, EPN1, EPN2, EPRS1, EPS15, EPS15L1, EPS8, ERBIN, ERC1, ERCC5, ERCC6, ERCC6L, ERF, ERICH1, ERRFI1, ESF1, ESYT2, ETV3, ETV6, EVC, EVI5, EXOC1, EXOC2, EXOC4, EXOC7, EXOC8, EXOSC7, EXOSC9, FAF1, FAHD1, FAM110B, FAM114A2, FAM117A, FAM117B, FAM133A, FAM219A, FAM53B, FAM53C, FAM76B, FAM89A, FAM91A1, FARP1, FASN, FBF1, FBXL19, FBXO4, FBXO42, FBXO6, FBXW8, FBXW9, FCHO2, FCHSD1, FERMT2, FGD1, FGD4, FHOD1, FILIP1, FIP1L1, FKBP15, FKBP3, FKBP4, FLCN, FLII, FLNA, FLNB, FLYWCH2, FMN1, FMNL2, FMNL3, FNBP1, FNBP1L, FNBP4, FOSL1, FOXK1, FRA10AC1, FRMD4A, FRMD4B, FRMD6, FSIP1, FTH1, FTO, FTSJ1, FTSJ3, FUBP1, FUNDC1, FXR1, FXR2, G3BP1, G3BP2, GAB1, GAB2, GABPA, GAK, GAPDH, GAPVD1, GAREM1, GAS2L1, GAS7, GATAD2A, GBF1, GCFC2, GGA3, GGNBP2, GIGYF1, GIGYF2, GIT1, GIT2, GJB1, GLCCI1, GLYR1, GMPS, GNAS, GNG12, GNL1, GOLGA3, GOLGA4, GOLGA5, GOLGB1, GORASP2, GPALPP1, GPATCH2, GPATCH8, GPBP1L1, GPCPD1, GPHN, GPI, GPKOW, GPN1, GPRASP2, GPRIN1, GPS1, GRAMD4, GRIP1, GRIPAP1, GRK2, GSDMD, GSK3B, GSS, GTF2F1, GTF2F2, GTF2I, GTF3C1, GTF3C3, GTF3C4, GTPBP1, GTSE1, GYG2, GYS1, GZF1, H1-10, H1-2, H1-4, H1-5, HABP4, HACD3, HACE1, HARS2, HCFC1, HDAC1, HDAC2, HDAC3, HDAC4, HDAC5, HDAC7, HDGF, HDGFL2, HDLBP, HEATR3, HEATR5B, HEATR6, HECTD1, HELZ, HELZ2, HERC1, HERC2, HEXIM2, HINT1, HIRIP3, HIVEP1, HLA-A, HLCS, HMG20A, HMGCS1, HMGN1, HMGN3, HMGXB4, HMOX1, HNRNPA1, HNRNPA3, HNRNPAB, HNRNPC, HNRNPD, HNRNPDL, HNRNPH1, HNRNPK, HNRNPL, HNRNPLL, HNRNPUL1, HNRNPUL2, HOMER3, HP1BP3, HPS4, HPS5, HS1BP3, HSF1, HSP90AA1, HSP90AB1, HSP90B1, HSPA14, HSPA4, HSPB1, HSPD1, HSPH1, HTATSF1, HTT, HUWE1, IARS1, IBTK, IFI16, IFT43, IFT54, IGF2BP1, IGF2BP2, IGF2R, IKBKG, ILF3, ILKAP, ILRUN, IMPACT, IMPDH2, INF2, INPP5F, INTS13, INTS3, IP6K1, IPO5, IQGAP1, IRF2BP1, IRF2BP2, IRF2BPL, IRF3, IRS2, ISCU, ITFG2, ITPKB, ITPRID2, ITSN2, IVNS1ABP, IWS1, JMJD1C, JMY, JPH1, JPT1, JUND, KANK1, KANK2, KAT6A, KATNA1, KAZN, KCNAB2, KCTD12, KCTD15, KDM1A, KDM1B, KDM2A, KDM3B, KDM5C, KGD4, KHDC4, KHDRBS1, KHSRP, KIAA0930, KIAA1143, KIAA1191, KIDINS220, KIF13A, KIF13B, KIF15, KIF1B, KIF1C, KIF23, KIF3A, KIF4A, KIFAP3, KIZ, KLC1, KLC2, KLC4, KLHDC4, KLHL22, KMT2C, KMT2D, KPNA4, KRI1, KTI12, L1CAM, L3MBTL2, LARP1, LARP1B, LARP4, LARP4B, LARP7, LAS1L, LASP1, LCP1, LDHA, LDHB, LENG1, LEO1, LGALS1, LGALSL, LIG1, LIG3, LIMA1, LIMCH1, LIMD1, LIN52, LMNA, LMO7, LPIN1, LPIN2, LPIN3, LPP, LPXN, LRBA, LRCH1, LRCH3, LRMDA, LRRC47, LRRFIP1, LRRFIP2, LRWD1, LSM12, LSM14A, LSR, LUC7L, LUC7L2, LUZP1, LYAR, LYSMD2, LYST, LZTS1, M6PR, MACF1, MACIR, MAD1L1, MAD2L1BP, MADD, MAGEA10, MAGEA4, MAGEC1, MAGED2, MAGI1, MAK16, MAP1A, MAP1B, MAP1S, MAP2, MAP2K1, MAP2K2, MAP3K1, MAP3K11, MAP3K15, MAP3K2, MAP3K3, MAP3K7, MAP4, MAP4K2, MAP4K4, MAP4K5, MAP7D1, MAP7D3, MAP9, MAPK1, MAPK14, MAPK3, MAPRE1, MAPRE2, MAPRE3, MAPT, MARCKS, MARCKSL1, MARK2, MARK3, MAST2, MAST3, MAT2B, MATR3, MAVS, MBP, MCAM, MCC, MCM2, MCM3, MCM4, MCM6, MCMBP, MCRIP1, MCRS1, MDC1, MDH1, MDN1, MDP1, MEAK7, MECP2, MED1, MED12, MED13, MED13L, MED14, MED19, MED24, MED9, MEF2A, MEF2C, MEF2D, MELK, MEPCE, METTL1, METTL22, METTL3, MEX3C, MFAP1, MFSD6, MGA, MGRN1, MIA2, MIB2, MICAL1, MICAL3, MICALL1, MICALL2, MID1, MIDEAS, MIEF1, MIER1, MINK1, MIOS, MITF, MKI67, MKNK1, MLANA, MLF2, MLIP, MLLT1, MLPH, MLXIP, MME, MNAT1, MOCS2, MON1A, MON1B, MON2, MORC2, MORC3, MOSPD2, MPHOSPH8, MPLKIP, MPRIP, MPST, MRE11, MREG, MRGBP, MRTFA, MRTFB, MRTO4, MSANTD2, MSH6, MSN, MSTO1, MTA2, MTCL2, MTDH, MTFR1L, MTMR1, MTMR10, MTMR3, MTMR6, MTOR, MTPN, MTSS2, MTUS1, MUS81, MVP, MYBBP1A, MYCBP2, MYEF2, MYG1, MYH10, MYH14, MYH9, MYO18A, MYO1C, MYO9B, N4BP1, NAA10, NAA15, NAA30, NAB1, NAB2, NACA, NAF1, NAGK, NANS, NAP1L1, NAP1L4, NAPRT, NARS1, NASP, NAV1, NAV2, NBEA, NBN, NBR1, NCAM1, NCAPD3, NCAPG, NCAPH2, NCBP1, NCBP3, NCK1, NCOA1, NCOA2, NCOA3, NCOA5, NCOA6, NCOA7, NCOR1, NCOR2, NDE1, NDRG1, NDRG2, NDRG3, NECAP2, NEDD4, NEDD4L, NEFL, NEK1, NEK9, NELFA, NELFB, NELFE, NEMF, NF1, NFATC2, NFATC2IP, NFIB, NFIC, NFIX, NFKB1, NFX1, NFYA, NGFR, NGRN, NHERF1, NHSL1, NHSL3, NIBAN1, NIBAN2, NIFK, NIPBL, NKAP, NKTR, NMD3, NME1, NMNAT1, NMT1, NMT2, NOB1, NOC2L, NOL12, NOL8, NOLC1, NONO, NOP14, NOP2, NOP56, NOP58, NOP9, NOPCHAP1, NOTCH2, NPAT, NPHP4, NPM1, NQO1, NRBF2, NRBP1, NRBP2, NRDC, NSRP1, NSUN2, NTHL1, NUBP1, NUCKS1, NUCLEOLIN, NUDC, NUF2, NUFIP2, NUMA1, NUMB, NUMBL, NUP153, NUP160, NUP205, NUP35, NUP42, NUP50, NUP88, NUP93, NUP98, OBI1, OGA, OGFR, OPA1, OPTN, OSBP, OSBPL11, OSBPL1A, OSBPL3, OSBPL5, OSBPL9, OSER1, OSTF1, OTUB1, OTUD3, OTUD4, OTUD5, OTUD7B, OXR1, OXSR1, PABIR1, PABIR2, PABPN1, PACS1, PACS2, PACSIN2, PACSIN3, PAGR1, PAICS, PAK1, PAK2, PAK4, PALLD, PALM2AKAP2, PANK2, PANK4, PAPOLA, PARD3, PARG, PARK7, PARN, PARP4, PATL1, PAXBP1, PAXX, PBDC1, PBX2, PBXIP1, PCBP1, PCBP2, PCDH7, PCF11, PCGF6, PCIF1, PCM1, PCNP, PCYT1A, PCYT2, PDAP1, PDCD4, PDCD5, PDE1C, PDE4D, PDE8A, PDHA1, PDIA6, PDLIM4, PDLIM5, PDLIM7, PDS5B, PDXDC1, PDZD8, PDZRN3, PEA15, PEAK1, PEBP1, PEG10, PELP1, PEX14, PEX19, PFKFB2, PFKFB3, PFKL, PFKM, PFKP, PFN2, PGAM1, PGBD3, PGK1, PGM2, PGM2L1, PGM3, PGRMC1, PGRMC2, PHACTR4, PHAX, PHC3, PHF14, PHF2, PHF3, PHF6, PHF8, PHIP, PHKA1, PHKA2, PHKB, PHLDA2, PHLDB1, PHRF1, PI4K2A, PI4KA, PI4KB, PIAS1, PIK3C2A, PIK3C3, PIK3CD, PIK3R1, PIK3R4, PIKFYVE, PIMREG, PIN1, PIP4P2, PITPNM1, PJA1, PJA2, PKD2, PKM, PKN1, PKN2, PLA2G3, PLA2G4A, PLCG1, PLCL1, PLEC, PLEKHA3, PLEKHA4, PLEKHA5, PLEKHF1, PLEKHF2, PLEKHG3, PLEKHM2, PLEKHM3, PLEKHO2, PLIN3, PLS3, PML, PMM1, PNISR, PNKP, PNN, PNPLA2, PNPO, POGZ, POLA1, POLD3, POLR1A, POLR1F, POLR1G, POLR2A, POLR3C, POLR3E, POLR3G, POP1, POP5, POU3F2, PPAN, PPFIA1, PPFIA3, PPFIBP1, PPFIBP2, PPID, PPIG, PPIL4, PPIP5K1, PPIP5K2, PPME1, PPP1R10, PPP1R12A, PPP1R13L, PPP1R14C, PPP1R18, PPP1R2, PPP1R37, PPP1R3D, PPP1R7, PPP1R8, PPP2R3A, PPP2R5A, PPP2R5C, PPP2R5D, PPP4R2, PPP4R3A, PPP6R1, PPP6R2, PPP6R3, PRAG1, PRCC, PRDM2, PRDX6, PRICKLE2, PRKAA1, PRKAB1, PRKAB2, PRKACA, PRKACB, PRKAR1A, PRKAR1B, PRKAR2A, PRKAR2B, PRKCA, PRKCB, PRKCD, PRKCE, PRKCI, PRKCSH, PRKD1, PRKD2, PRKD3, PRKDC, PRKRA, PRMT3, PRMT6, PRP4K, PRPF3, PRPF38B, PRPF40A, PRPF40B, PRPSAP1, PRPSAP2, PRR5, PRRC2A, PRRC2B, PRRC2C, PRUNE2, PSAT1, PSIP1, PSMA1, PSMA2, PSMA3, PSMA5, PSMD1, PSMD2, PSMD3, PSMD4, PSME2, PSME3, PSME4, PSMF1, PSMG1, PTGES3, PTK2, PTMS, PTPN1, PTPN12, PTPN14, PTPN2, PTPN23, PTPN3, PUM1, PUM2, PURB, PUS7, PWP1, PXN, QRICH1, QSER1, R3HCC1L, RAB11FIP5, RAB38, RAB3IL1, RAB8A, RABEP1, RABGAP1, RABGEF1, RABL6, RAD18, RAD21, RAD23A, RAD23B, RAD50, RAD51AP1, RAD54L2, RAD9A, RAF1, RAI14, RALBP1, RALGAPA1, RALGAPA2, RALGPS2, RALY, RAMAC, RANBP1, RANBP10, RANBP2, RANBP3, RANGAP1, RAP1GAP, RAPGEF6, RAPH1, RASAL2, RAVER1, RB1, RB1CC1, RBBP4, RBBP6, RBBP7, RBCK1, RBL1, RBL2, RBM10, RBM12, RBM12B, RBM14, RBM15, RBM15B, RBM17, RBM23, RBM25, RBM26, RBM27, RBM33, RBM34, RBM39, RBM4, RBM5, RBM6, RBM7, RBM8A, RBMS2, RBSN, RCC1, RCHY1, RCOR1, RCOR3, RECQL, RECQL5, REEP3, REEP4, RELCH, REPS1, RER1, RERE, RESF1, RETREG2, RETREG3, RFC1, RFFL, RFLNB, RGS10, RIC8A, RIC8B, RICTOR, RIF1, RIN1, RIOK2, RIPK2, RIPOR1, RIPOR2, RNASEH1, RNF113A, RNF181, RNF20, RNF213, RNF220, RNF25, RNF31, RNF4, RNPS1, ROCK1, ROCK2, RPAIN, RPAP3, RPH3A, RPL12, RPL13, RPL15, RPL17, RPL18, RPL18A, RPL19, RPL21, RPL23A, RPL27A, RPL3, RPL31, RPL34, RPL4, RPL6, RPLP2, RPP25, RPP30, RPP38, RPRD1A, RPRD1B, RPRD2, RPS17, RPS2, RPS27, RPS28, RPS3, RPS3A, RPS6, RPS6KA1, RPS6KA3, RPS6KA5, RPS6KC1, RPS8, RPTOR, RRAGC, RRAS2, RRBP1, RREB1, RRM2, RRP12, RRP15, RRP8, RRP9, RSBN1, RSF1, RSL1D1, RSRC1, RSRC2, RTF1, RTKN, RTN4, RUBCN, RUFY1, RUNX3, RWDD2B, S100A11, S100A13, S100PBP, SAAL1, SAC3D1, SACK1B, SACK1H, SAFB, SAFB2, SAMD4A, SAMD4B, SAMHD1, SAP30, SAP30BP, SAP30L, SART1, SASH1, SBF1, SBNO1, SCAF1, SCAF11, SCAF4, SCAF8, SCAMP3, SCARF2, SCD, SCFD1, SCLY, SCNM1, SCRIB, SCYL1, SCYL2, SDAD1, SDE2, SEC16A, SEC22B, SEC23IP, SEC31A, SEC61B, SEC62, SENP6, SERBP1, SERINC1, SERPINH1, SET, SETD2, SETX, SF1, SF3A1, SF3B2, SFSWAP, SGK1, SGK3, SGPP1, SGTA, SGTB, SH2D3C, SH3BP1, SH3BP4, SH3BP5L, SH3GL1, SH3KBP1, SH3PXD2A, SH3PXD2B, SHROOM1, SHROOM2, SHROOM4, SHTN1, SIK2, SIK3, SIN3A, SIPA1, SIPA1L1, SIPA1L2, SIRT1, SIRT2, SKA3, SKI, SKIC2, SKP1, SKP2, SLAIN2, SLC10A7, SLC1A4, SLC35H1, SLC39A3, SLC39A7, SLC4A1AP, SLC4A2, SLC4A7, SLC7A6OS, SLC9A1, SLIRP, SLK, SLTM, SLU7, SMAP2, SMARCA4, SMARCA5, SMARCAD1, SMARCAL1, SMARCC1, SMARCC2, SMC3, SMC4, SMCR8, SMG6, SMG7, SMN1, SNAP23, SNAPIN, SND1, SNIP1, SNRK, SNRNP200, SNRNP70, SNRPD2, SNTB1, SNTB2, SNW1, SNX12, SNX17, SNX2, SNX27, SNX3, SNX30, SNX5, SNX8, SOD1, SON, SORBS1, SORBS2, SORBS3, SORT1, SOS1, SOWAHC, SOX10, SOX13, SP100, SP110, SPAG7, SPAG9, SPAST, SPECC1L, SPEN, SPG11, SPIN1, SPINDOC, SPIRE1, SPRY4, SPTAN1, SPTBN1, SQSTM1, SRC, SREK1, SRF, SRFBP1, SRGAP1, SRGAP2, SRP72, SRPK1, SRPK2, SRRM1, SRRM2, SRRT, SRSF1, SRSF10, SRSF11, SRSF2, SRSF4, SRSF6, SRSF7, SRSF9, SSB, SSH1, SSH2, SSH3, SSRP1, SSX2IP, STAMBPL1, STARD13, STARD3NL, STAT1, STAT3, STAU1, STIM1, STIP1, STK10, STK11, STK11IP, STK17A, STK26, STK3, STK35, STK39, STK4, STMN1, STRAP, STRIP1, STRIP2, STRN, STRN3, STRN4, STT3B, STUB1, STX12, STX7, STXBP5, SUB1, SUDS3, SUGP1, SUGT1, SUPT5H, SUPT6H, SUPT7L, SURF2, SURF6, SUZ12, SVIL, SYAP1, SYDE1, SYMPK, SYNC, SYNE2, SYNJ1, SYNM, SYNRG, SYTL2, SZRD1, TAB1, TAB3, TACC1, TACC2, TADA3, TAF7, TAGLN2, TALDO1, TANC1, TANC2, TAOK1, TAOK3, TARBP2, TARS1, TASOR, TAX1BP1, TBC1D10A, TBC1D10B, TBC1D13, TBC1D14, TBC1D15, TBC1D22A, TBC1D25, TBC1D4, TBC1D5, TBC1D8B, TBC1D9B, TBCK, TCEA1, TCEAL3, TCEAL4, TCF20, TCF3, TCOF1, TCP1, TCP11L1, TEPSIN, TERF2, TERF2IP, TES, TESK2, TFAP2C, TFAP4, TFDP2, TFG, TFIP11, TFPT, TGFB1I1, TGS1, THOC1, THOC2, THOC5, THOP1, THRAP3, THUMPD1, THUMPD3, TIAM2, TIMELESS, TIMM8A, TIPIN, TJAP1, TJP1, TJP2, TKT, TLE1, TLE3, TLE5, TLK2, TLN1, TMEM131, TMEM184B, TMEM230, TMEM237, TMEM87A, TMF1, TMOD3, TMPO, TMX1, TNFAIP3, TNIK, TNIP1, TNPO2, TNRC6A, TNRC6B, TNS1, TNS2, TNS3, TOE1, TOM1, TOM1L1, TOM1L2, TOMM34, TOMM70, TOP2A, TOP2B, TOR1AIP1, TOR1AIP2, TOX2, TOX4, TP53BP1, TP53BP2, TPD52L1, TPD52L2, TPI1, TPMT, TPPP, TPR, TPX2, TRA2A, TRA2B, TRAF1, TRAFD1, TRAK2, TRAPPC10, TRAPPC12, TRAPPC14, TRAPPC9, TRIM2, TRIM24, TRIM25, TRIM28, TRIM3, TRIM33, TRIM47, TRIM56, TRIM9, TRIO, TRIOBP, TRIP10, TRIP12, TRMT1, TRPT1, TSC1, TSC2, TSC22D2, TSC22D4, TSLIG2, TSNAX, TTC1, TTC28, TTC33, TTC4, TTN, TTYH3, TUBGCP3, TUSC1, TUSC2, TWF1, TXLNA, TXNDC9, U2AF2, U2SURP, UBA1, UBA2, UBA5, UBAC1, UBAP2L, UBE2E3, UBE2M, UBE2O, UBE4B, UBL7, UBN1, UBR4, UBR5, UBXN2B, UBXN7, UCHL3, UFD1, UFL1, UGDH, UHRF2, UNG, UNK, UPP1, UQCRH, URI1, UROD, USO1, USP10, USP11, USP15, USP16, USP19, USP24, USP32, USP34, USP39, USP40, USP47, USP48, USP54, USP7, USP8, USP9X, UTP14A, UTP18, UTP20, VAC14, VAMP4, VAT1, VCL, VCP, VGLL4, VIM, VIPAS39, VIRMA, VPS13C, VPS13D, VPS26B, VPS35L, VPS4A, VPS50, VPS52, WAC, WAPL, WASF2, WASHC2C, WASHC3, WASL, WBP11, WBP4, WDCP, WDHD1, WDR11, WDR12, WDR24, WDR26, WDR3, WDR44, WDR48, WDR55, WDR59, WDR62, WDR7, WDR70, WDR75, WDR77, WDTC1, WIPF1, WIPI2, WIZ, WNK1, WNK4, WRAP53, WRNIP1, WWTR1, XPC, XPO1, XPO4, XPO5, XPO6, XRCC1, XRCC4, XRCC6, XRN2, XYLB, YAP1, YBX1, YJU2, YRDC, YTHDC1, YTHDC2, YTHDF2, YWHAE, YWHAQ, YWHAZ, YY1, ZBTB21, ZBTB7A, ZC2HC1A, ZC3H11A, ZC3H12C, ZC3H13, ZC3H14, ZC3H15, ZC3H18, ZC3H4, ZC3H7B, ZC3H8, ZC3HAV1, ZC3HC1, ZCCHC17, ZCCHC8, ZCRB1, ZDHHC5, ZEB2, ZFAND5, ZFP36L1, ZFP36L2, ZFR, ZFYVE16, ZFYVE19, ZFYVE26, ZFYVE9, ZHX3, ZKSCAN1, ZMYM3, ZMYM4, ZMYND8, ZNF148, ZNF318, ZNF358, ZNF446, ZNF503, ZNF579, ZNF609, ZNF638, ZNF652, ZNF691, ZNF697, ZNF704, ZNF768, ZNF800, ZNF804B, ZNF830, ZNHIT3, ZNHIT6, ZNRD2, ZNRF2, ZRANB2, ZSCAN21, ZSWIM8, ZYX, ZZEF1, ZZZ3
